Source: Rummagene, which extracts columns of genes from supplementary tables. Genes are given as human symbols even where the study used another organism, and not in the table's order.

Genes (5): IL18, IL1A, IL23A, IL6, TNF
Column: KAUP_A_2162244_SM5006.docx-0-Gene
Caption: Supplemental Material  Click here for additional data file

Paper: PMC10262803
